Paper: PMC13562857
Gene lists read by software from the paper's tables and supplementary files (Rummagene). Names were converted to human gene symbols, whatever the organism studied; row order is not kept.

Column: sj-pdf-1-mpx-10.1177_17448069261488527.pdf-0-ADCY1
Genes (7): ADCY1, ADK, AGTR1, ALPL, APP, AURKA, BRD4

Column: sj-pdf-1-mpx-10.1177_17448069261488527.pdf-0-PDE5A
Genes (33): APP, BRD4, CASP3, CASP7, CDC25A, CDC25B, CDC25C, CHEK1, CREBBP, F2, FUCA1, GAPDH, HSPA5, HSPA8, JUN, KDM5B, KDM5C, MAP2K1, MAPK1, MAPK3, MMP13, MTAP, MTOR, NGFR, NR3C1, NTRK1, PDE10A, PDGFRB, PIK3CA, PYGL, QPCT, SLC29A1, UPP1

Column: sj-pdf-1-mpx-10.1177_17448069261488527.pdf-1-BRD4
Genes (6): BRD4, CASP3, CASP7, CDC25A, CDC25B, CDC25C

Column: sj-pdf-1-mpx-10.1177_17448069261488527.pdf-1-GAPDH
Genes (29): CASP7, CDC25A, CDC25B, CDC25C, CHEK1, CREBBP, CTSL, ERN1, FLT1, GAPDH, HSPA5, HSPA8, JUN, LCK, MAP2K1, MAPK1, MAPK14, MAPK3, MMP1, MMP13, MMP7, MTOR, NGFR, NR3C1, NTRK1, PDGFRB, PIK3CA, TLR9, TOP1

Column: sj-pdf-1-mpx-10.1177_17448069261488527.pdf-2-CDC25C
Genes (10): CHEK1, CREBBP, CTSL, ERN1, F10, F2, FLT1, FLT4, FUCA1, GAPDH

Column: sj-pdf-1-mpx-10.1177_17448069261488527.pdf-2-CHEK1
Genes (28): F2, FLT4, GAPDH, HSPA5, HSPA8, JUN, KDM5C, LCK, MAN2B1, MAP2K1, MAP2K7, MAPK1, MAPK14, MAPK3, MMP1, MMP12, MMP13, MMP7, MTOR, NGFR, NR3C1, OGA, PDGFRB, PIK3CA, PIK3CD, SIRT2, TLR9, TOP1

Column: sj-pdf-1-mpx-10.1177_17448069261488527.pdf-3-GAPDH
Genes (5): GAPDH, HSPA5, HSPA8, IDO1, JUN

Column: sj-pdf-1-mpx-10.1177_17448069261488527.pdf-3-MAPK14
Genes (24): HSPA5, HSPA8, IDO1, JUN, LCK, MAP2K1, MAPK1, MAPK14, MAPK3, MMP1, MMP12, MMP13, MMP7, MMP8, MTOR, NGFR, NR3C1, NTRK1, PDGFRB, PIK3CA, SIRT2, SLC29A1, TLR9, TOP1

Column: sj-pdf-1-mpx-10.1177_17448069261488527.pdf-4-JUN
Genes (14): JUN, KDM4B, KDM5C, LCK, MAN1B1, MAP2K1, MAP2K7, MAPK1, MAPK14, MAPK3, MMP1, MMP12, MMP13, MMP7

Column: sj-pdf-1-mpx-10.1177_17448069261488527.pdf-4-PDE5A
Genes (25): KDM5B, KDM5C, LCK, MAN2B1, MAP2K7, MAPK1, MAPK14, MAPK3, MMP1, MMP12, MMP13, MMP7, MMP8, MTOR, NGFR, NR3C1, NTRK1, PDE5A, PDGFRB, PIK3CA, PIK3CD, PYGL, SIRT2, TLR9, TOP1

Column: sj-pdf-1-mpx-10.1177_17448069261488527.pdf-5-MTOR
Genes (9): MTOR, NGFR, NR3C1, NTRK1, PDE10A, PDGFRB, PIK3CA, SIRT2, SLC5A1

Column: sj-pdf-1-mpx-10.1177_17448069261488527.pdf-5-SIRT2
Genes (8): NTRK1, PDE5A, PDGFRB, PIK3CA, PIK3CD, SLC5A2, TLR9, TOP1
